Paper: PMC5976814
Source: Rummagene, which extracts columns of genes from supplementary tables. Genes are given as human symbols even where the study used another organism, and not in the table's order.

Column: mmc2.docx-0-Unnamed_0; mmc2.docx-0-Unnamed_1; mmc2.docx-0-Unnamed_2
Caption: Table S2Nanostring codeset information
Genes (16): CD6, CD4, CD8A, CXCL9, LCK, PSMB9, CD68, ISG20, RUNX3, INPP5D, NKG7, CXCL10, TAP1, COL4A1, BASP1, FOXP3

Column: mmc1.docx-0-Unnamed_4
Caption: Table S1Primer information for primers used for Fluidigm assay
Genes (15): CD68, CXCL10, ISG20, CD4, RUNX3, LCK, CXCL9, NKG7, TAP1, INPP5D, BASP1, CD8A, PSMB9, COL4A1, CD6
